Source: Rummagene, which extracts columns of genes from supplementary tables. Genes are given as human symbols even where the study used another organism, and not in the table's order.

Genes (5): C4A C5 C3 C7 C2
Column: SC-014-D3SC03899H.nxml--Unnamed_1
Caption: We commenced the investigation by using racemic aziridine 1a as a model substrate (**Table 1**)  Optimization of the reaction conditionsaCat.C1C2C3C4C5C7

Paper: PMC10631200
